Source: Rummagene, which extracts columns of genes from supplementary tables. Genes are given as human symbols even where the study used another organism, and not in the table's order.

Genes (585): PTPRK SLC5A12 P4HA2 DSEL SLC2A3 AGL COX7A1 TTC9 SLC13A1 PDLIM5 MYL3 NR2F2 TMED4 LTBP1 MYH3 SLC37A4 GOLM1 COL12A1 TNNI1 FOXF1 VGLL3 DPT NID2 NR2F1 SPTBN1 TAGLN CRABP1 KAZALD1 TTR LIMCH1 PLPP1 TNNT1 COL8A2 AMN MOSPD1 VNN1 PDGFRA CD164 SPARCL1 EIF4EBP1 MSC NDRG1 GNG3 EFHD1 HOXA5 SMPX BGN COLEC12 SZRD1 ITGA11 KIDINS220 PACSIN3 MB HNMT PAMR1 PEG10 HGD LUM TENT5A CNN1 B3GLCT USP4 MGAT5B CTNNB1 MACF1 MYOZ1 MARCKSL1 GLIPR2 FAM50A GPX8 ACBD7 FAM174A DACH1 RTN4 MEIS1 MSTN ACSL1 P3H4 LAMC1 TMEM128 EXT2 TINAGL1 ACSS2 MATN3 VCL MATN1 TMEM38A APLF TRIM55 HTRA1 PRND PTPN21 WSB1 LAMB2 CRABP2 CDH3 HCLS1 CKB SLC25A4 BCHE ADD3 MGP IFITM5 HNF4G APOA2 AK1 PKIG SNCAIP ENPP1 GRP CCDC88A SLC2A1 MYH8 MYF6 DDR2 VIL1 RGS3 MYL9 IRX2 GPRC5B MYH7 ST8SIA4 UACA PHF14 PLCE1 LDB3 H2AZ1 ROBO2 TMEM132C TBC1D4 CRYAB TLN2 COL8A1 SMYD1 CALU ALDH1A3 ANPEP DYSF PLD3 RGMB RASGEF1B MYOT THBS1 CADM3 RERE PBX3 SRGN LIN28B JARID2 CCN2 CD9 COL22A1 HCFC2 ASB5 IGF2 MCMBP IGF1 UBA1 MTURN POSTN COL4A1 NSG2 CRYZ EPS8 GPM6A TPM1 ARHGAP24 KLF6 PSMA4 GPC4 BUB3 FBN1 LMO7 PPP3CB EMP3 P4HA1 FMOD TKT PREPL RAMP1 TSPAN9 CHODL PCDH9 QDPR MCRIP2 IFIH1 CSGALNACT1 STEAP3 PLS1 GPX3 ARHGAP36 TRIB2 PAPSS2 ACTL6A INPP4B GAMT ABLIM3 SGK1 TCF12 CD24 ECM2 FYN COL1A2 BOC RCAN1 OTOS ATP1A1 ROBO1 MYL4 ITGB6 SLC25A3 RPS24 SPP1 PITX3 TSPAN33 TBL1XR1 JAKMIP2 KLHDC8A MFAP4 IRAK2 AK2 LEAP2 MYH2 ASPN CXCL14 MAL2 TNNC2 FGFR3 CAPN6 SULF2 GNG5 MATN2 MCAM LSAMP FKBP10 ARL6IP5 SYTL2 ADGRL2 NAV3 CMYA5 CAP2 NAV1 CDH13 CIB2 MYBPC1 ANXA1 TOMM70 DDC TCAP COL3A1 COL14A1 PLCXD2 NDUFAF3 GC MAP2 THBS2 PYGM CA2 EXOC2 SFRP4 USP28 FILIP1L FEZ1 SERPINC1 MDK FAM114A1 MEIS2 COL9A1 NID1 MAMDC2 LUC7L PLOD1 EBF2 CA11 PRR32 MORC4 SLMAP SEC31A PIN1 TSPAN13 MECOM PRTG C4orf54 SERPINF1 COL5A2 MED6 HSPH1 TPT1 CAMK2D ANTXR2 TSC22D2 MYO18A SEMA3A LAMA2 KDELR3 COL21A1 EDEM3 NEB SAMD4A HPN EPCAM PCK2 TGFB2 SGCE MT1A PLAC8 CYFIP1 CES2 FKBP7 HOPX HAO2 SLC31A2 GXYLT2 ABI3BP PDGFRL CACNA2D1 STK26 HMGN3 TCEA3 PTPRO EXOC1 NRK CAST KLHL41 SIPA1L2 SLC3A1 DUSP10 ACP1 H2AZ2 CLSTN1 LTBP4 NEDD4L GPT2 SEPTIN7 CDON ANXA6 CRB2 PLA2G7 CEP120 P4HA3 REM1 ALDOB TBC1D23 CPQ TSPO P3H3 KRT19 CAV1 FGFR2 KIF1B STARD13 GNG11 CDH6 ACHE BLVRB VCAN SCD AIF1L CDH2 LTBP3 CALD1 MYLK2 RASSF3 S100G PERP PRXL2B GMPR ATP5F1C PBX1 SLIT2 COX6B1 SEMA3D PLOD2 CKM ADAMTS9 PALMD FDFT1 LRP1 SMTN PHKG1 MYOM3 ITGBL1 C1orf52 JPH2 GPC6 COL4A6 CTSS ATG4A DCAF6 TUBB6 SOX2 ACAA1 APP ECRG4 NPL ATP2C1 PPP1R12A ATP1B1 LOX GPX7 THBS4 MEST DLK1 SPG21 MCU RNF128 APOBEC2 TNNI2 ZNF521 DCN FADS3 COL4A5 TCF21 WDR44 GSN GPC1 AGFG1 SNX5 TM6SF1 LRP2 NCKAP1 CCNG1 IDH3A ITIH5 FERMT2 AHSG PNP F2 CD109 KL NFIB TNFRSF12A FN1 TUBA4A IGFBP2 DNM1L ANKRD1 VAT1L CHL1 PIK3R1 ZNF207 MX2 GCG FNDC3B PDZK1IP1 SERPINA1 DOCK7 RANBP2 PYCR1 CELF2 PDE4DIP PKN2 SFRP2 KIF5C SNRPN HAND2 PLA2G4A TFPI2 CDH16 CDCA7 SVIL MRC2 BIN1 TGFB3 ATP2A2 EPB41L3 ID2 AJUBA EHBP1L1 ARHGEF10L PDGFD CDH15 FBP1 MFAP5 CXCR4 FLNB TF SOX4 ACSM3 NSG1 MACROH2A2 GHR LMNA IFI6 PECR COL15A1 FCGRT TNNC1 HTRA3 BCAT1 CAPN3 FHL1 JPH1 TXNDC17 CA3 ANXA3 FXYD1 WWTR1 BBOX1 ANK2 DES MRPS25 SLC7A7 CD36 SLC30A10 COPZ2 EDNRB PITRM1 PDZK1 PGM5 SNTB1 GLYAT ADAMTS15 MYL2 RGCC CSRP3 PATJ ADAM19 SCARA5 PDGFA ENPP2 KCNK5 MYL11 SNX9 MYOZ2 PCOLCE RBPJ OBSL1 ARMH4 DNAJA4 ANGPTL1 CFL2 RYR1 SLC44A4 DLL3 ADAMTS2 ZNF106 TPPP3 SORCS2 OGN IGFBP3 THBS3 MYOM1 AOC1 MYOM2 DPYSL3 CD82 COL11A1 PRKG1 MYOD1 DAB2 COL1A1 CDH1 ADGRL3 DOCK4 SLC34A1 NDEL1 COL2A1 FGL1 FXR1 ADAMTS18 WDR1 ATP6V1B1 JMJD1C ANKRD44 ANK1 DICER1 B2M STMP1 MARCHF6 PGAM2 TCN2 CLDN4 CXCL10 MAP2K1 WDFY3 CALCRL CDKN1C RFX3 PCDH18 GAS2 TIMP2 FASTKD4 MX1 COL16A1
Column: Table6.xlsx-Sheet1-Unnamed_1

Genes (20): MYOT MYH7 MYL11 MYL3 TNNC2 KLHL41 MYH2 TNNI2 MYH8 MYBPC1 CKM CSRP3 TNNI1 NEB MB TNNT1 MYF6 MYH3 MYOZ1 MYOZ2
Column: Table4.xlsx-huzuo-Unnamed_3

Paper: PMC12350436
